Paper: PMC12553457 (part 1 of 6)
Gene lists read by software from the paper's tables and supplementary files (Rummagene). Names were converted to human gene symbols, whatever the organism studied; row order is not kept.

Column: 041738-T.nxml-Table_1-Sample
Genes (7): AFDN, AFF1, CA1, CA2, CA3, CA4, EFNA5

Column: 041738-T-s001.xlsx-Table_S5-Table_S5_Bcells_DEG_Between_Atrial_and_Carotid_Clots
Genes (927): ABCF1, ACAP2, ACTB, ACTG1, ACTR3, ADAM28, ADAR, ADK, AFF1, AFF3, AFF4, AGO2, AGO3, AGPAT5, AHI1, AKAP13, AKAP9, AKNA, AKT3, ALOX5AP, AMD1, ANKHD1, ANKRD11, ANKRD12, ANKRD17, ANKRD44, ANP32E, AP2B1, APBB1IP, APPL1, ARF6, ARHGAP15, ARHGAP24, ARHGAP25, ARID1B, ARID4B, ARID5B, ARL6IP1, ARL6IP4, ARL6IP5, ARPC2, ARPC3, ARPC4, ARPC5, ASH1L, ASXL1, ATF4, ATF7IP, ATF7IP2, ATM, ATOSA, ATP2A3, ATP2B1, ATP5F1E, ATP5ME, ATP5MF, ATP5MG, ATP5MJ, ATP5MK, ATP6V0C, ATP6V0E1, ATRX, B2M, B4GALT1, BACH1, BACH2, BANK1, BBX, BCL11A, BCL2, BCL2A1, BCLAF1, BDP1, BIRC2, BIRC3, BIRC6, BLK, BMP2K, BNIP3L, BOD1L1, BPTF, BRAF, BRD2, BRD4, BTF3, BTG1, BZW1, C12orf42, C12orf57, C19orf53, C1orf56, C6orf62, CALM1, CALM2, CALR, CAMK1D, CAMK2D, CAP1, CAPZA1, CAPZB, CAST, CCND3, CCNH, CCR7, CD164, CD37, CD40, CD44, CD52, CD53, CD69, CD74, CD79A, CD79B, CD81, CD83, CDC37, CDC42, CDC42SE1, CDC42SE2, CDK13, CDK14, CDV3, CELF1, CELF2, CEMIP2, CEP170, CEP350, CFL1, CFLAR, CHCHD10, CHD1, CHD7, CHD9, CHLSN, CHMP4A, CHORDC1, CHPT1, CHST11, CIB1, CLK1, CMIP, CMTM6, CNOT4, CNOT6L, CNTRL, COA1, COL19A1, COMMD6, CORO1A, COTL1, COX17, COX5B, COX6C, COX7B, COXFA4, CREB1, CREBBP, CREBRF, CREM, CRIP1, CSDE1, CSNK1A1, CSNK1G3, CSTB, CTSH, CUL3, CUX1, CXCR4, CYBA, CYFIP2, CYLD, CYRIB, CYTH1, DAD1, DARS1, DBI, DDIT4, DDX21, DDX24, DDX3X, DDX46, DDX5, DEK, DENND4A, DGKD, DMXL1, DNAJB1, DNAJC7, DOCK2, DOCK8, DYNLL1, DYRK1A, EBF1, EDF1, EEF1A1, EEF1B2, EEF1D, EEF1G, EEF2, EHMT1, EIF1, EIF1AX, EIF2S3, EIF3A, EIF3E, EIF3F, EIF3K, EIF4A2, EIF4B, EIF4G2, EIF4G3, EIF5A, EIF5B, ELF1, ELF2, ELK3, ELMO1, ELOB, ELOVL5, EMB, EML4, EMP3, ENO1, ENY2, EP300, EPB41, EPC1, EPS15, ERBIN, ERGIC1, ERH, ERP29, ETS1, ETV6, EVI2B, EVL, FAM107B, FAM133B, FCHSD2, FCMR, FMNL1, FNBP1, FNBP4, FNIP1, FOS, FOSB, FOXN3, FOXO1, FOXP1, FRYL, FTH1, FTL, FXYD5, FYTTD1, G3BP1, GABARAP, GADD45B, GAPDH, GCC2, GDI2, GGA2, GMFG, GNA13, GNAI2, GNB1, GNB5, GNG2, GNG7, GNPTAB, GOLGA4, GOLGB1, GPATCH8, GPBP1, GPCPD1, GPR183, GPX4, GRB2, GRHPR, GTF2I, GTF3A, GUK1, GYPC, H3-3A, H3-3B, H4C3, HBA1, HBB, HERC1, HERC4, HERPUD1, HIF1A, HINT1, HIVEP1, HIVEP2, HLA-A, HLA-B, HLA-DPA1, HLA-DPB1, HLA-DQA1, HLA-DQA2, HLA-DQB1, HLA-DRA, HLA-DRB1, HLA-DRB5, HLA-F, HMGB1, HMGN1, HNRNPA1, HNRNPA2B1, HNRNPA3, HNRNPD, HNRNPDL, HNRNPF, HNRNPH1, HNRNPK, HNRNPR, HNRNPU, HP1BP3, HSP90AA1, HSP90AB1, HSP90B1, HSPA1A, HSPA1B, HSPA8, HSPB1, HSPD1, HSPE1, HSPH1, IDS, IER2, IFI16, IFITM2, IFNAR1, IFNGR2, IK, IKZF1, IKZF3, IL16, IL2RG, IL4R, INPP5D, INTS6, IQGAP1, IQSEC1, IRF2, IRF2BP2, IRF4, ITGA4, ITGB1, ITM2B, ITPR1, ITPR2, ITSN2, IVNS1ABP, JAK1, JARID2, JAZF1, JMJD1C, JTB, JUNB, JUND, KANSL1, KAT6A, KAT6B, KDM2A, KDM4B, KDM4C, KDM5A, KDM6B, KIF2A, KLF13, KLF2, KLHL24, KLHL5, KMT2A, KMT2C, KMT2E, KPNA4, KPNB1, LAMTOR4, LAT2, LCOR, LCP1, LDHA, LDLRAD4, LGALS1, LIMD2, LITAF, LMBRD1, LNPEP, LRBA, LRRFIP1, LSM14A, LSM7, LSM8, LTB, LUC7L3, LYN, LYST, MAP3K1, MAP3K2, MAP4, MAP4K4, MARCKS, MBNL1, MBP, MCL1, MDM4, MECP2, MED13, MED13L, MEF2A, MEF2C, METAP2, MGAT5, MICAL3, MIDN, MIF, MIS18BP1, MKLN1, MORC3, MORF4L1, MPHOSPH8, MRPL52, MS4A1, MSI2, MSN, MT-ATP6, MT-ATP8, MT-CO1, MT-CO2, MT-CO3, MT-CYB, MT-ND1, MT-ND2, MT-ND3, MT-ND4, MT-ND4L, MT-ND5, MT-ND6, MTDH, MTPN, MTSS1, MYCBP2, MYH9, MYL12A, MYL12B, MYL6, MYO9B, NACA, NAMPT, NCF1, NCOA3, NCOR1, NDUFA1, NDUFA11, NDUFA3, NDUFB1, NDUFB11, NDUFV2, NFAT5, NFATC3, NFE2L2, NFKB1, NFKB2, NFKBIA, NFKBID, NIN, NIPBL, NME2, NMT1, NOP10, NOP53, NOP58, NPM1, NR3C1, NR4A1, NRGN, NSA2, NSD3, NUFIP2, NUMB, OAZ1, OCIAD1, OFD1, OGA, ORAI2, ORMDL1, OSBPL8, OST4, P4HA1, PA2G4, PABPC1, PABPC4, PACS1, PAFAH1B1, PAIP2, PAK2, PALM2AKAP2, PAN3, PARK7, PARP1, PARP14, PAX5, PCBP2, PCGF5, PCM1, PCMTD1, PDCD4, PDE3B, PDE4B, PDE7A, PDIA3, PDIA6, PEBP1, PF4, PFDN5, PFN1, PHACTR1, PHC3, PHF20, PHF20L1, PHF21A, PHF3, PHIP, PHKB, PIAS1, PICALM, PIM3, PJA2, PKN2, PLCG2, PLEKHA2, PLEKHG1, PLEKHO1, PMAIP1, PNRC1, POLD4, POLR1D, POMP, POU2F2, PPBP, PPDPF, PPIA, PPIB, PPIG, PPM1K, PPP1CB, PPP1R10, PPP1R12A, PPP1R15A, PPP2R5C, PPP3CA, PPP4R3A, PRDM2, PRDX1, PRKAR1A, PRKCB, PRKCE, PRPF40A, PRRC2B, PSIP1, PSMA1, PSMA2, PSMA7, PSMB1, PSMB9, PSME1, PSME2, PTBP3, PTEN, PTMA, PTPN1, PTPRC, PUM1, QKI, R3HDM2, RAB11FIP1, RAB2A, RAB7A, RABAC1, RABGAP1L, RAC1, RACK1, RAD21, RALGAPA1, RALGPS2, RAN, RAP1A, RAP1B, RAPGEF1, RAPGEF6, RASA2, RB1, RB1CC1, RBM17, RBM23, RBM25, RBM26, RBM3, RBM38, RBM8A, RBMX, RBX1, RCSD1, REL, RERE, RESF1, RFTN1, RGS2, RHOA, RHOH, RICTOR, RIPOR2, RLF, RNASEK, RNASET2, RNF145, RNF149, RNF19A, RNF213, RNMT, ROCK1, RPL10, RPL10A, RPL11, RPL12, RPL13, RPL13A, RPL14, RPL15, RPL17, RPL18A, RPL21, RPL22, RPL22L1, RPL23, RPL23A, RPL24, RPL26, RPL27, RPL27A, RPL28, RPL29, RPL3, RPL30, RPL31, RPL32, RPL34, RPL35, RPL36, RPL36A, RPL36AL, RPL37, RPL39, RPL41, RPL6, RPL7, RPL7A, RPL8, RPL9, RPLP0, RPS10, RPS11, RPS12, RPS13, RPS15A, RPS16, RPS17, RPS18, RPS19, RPS2, RPS20, RPS21, RPS23, RPS24, RPS25, RPS27, RPS27A, RPS28, RPS3A, RPS4X, RPS4Y1, RPS5, RPS6, RPS6KA3, RPS7, RPS9, RPSA, RSBN1L, RSF1, RSL1D1, RSL24D1, RSRC2, RSRP1, RUBCNL, RUNX3, S100A10, S100A11, S100A6, S100A8, S100A9, SAT1, SCAF11, SEC61B, SEC61G, SEC62, SEL1L3, SELENOF, SELENOH, SELENOK, SELL, SENP6, SEPTIN6, SEPTIN7, SEPTIN9, SERPINB9, SESN3, SET, SETD2, SETD5, SETX, SF1, SH3BGRL, SH3KBP1, SHOC2, SIK3, SIPA1L1, SKAP2, SKIL, SKP1, SLC25A3, SLC25A37, SLC25A5, SLC2A3, SLC38A1, SLC38A2, SLTM, SMAD3, SMAP2, SMARCA5, SMARCC1, SMCHD1, SMG1, SNRPB, SNRPB2, SNRPG, SNX2, SNX29, SNX9, SORL1, SP100, SP110, SP140, SP3, SPAG9, SPCS2, SPEN, SPIB, SQSTM1, SRGN, SRP14, SRPK2, SRRM1, SRRM2, SRSF10, SRSF2, SRSF3, SRSF5, SRSF7, SRSF9, SSBP1, SSH2, SSR4, ST13, ST6GAL1, STAG1, STAG2, STAT3, STAT6, STK17A, STK4, STRBP, STX7, SUB1, SUMO1, SUMO2, SWAP70, SYAP1, SYF2, SYK, SYNGR2, SYNRG, TAF15, TAF1D, TAF7, TAGLN2, TAMALIN, TANK, TAOK1, TAOK3, TAX1BP1, TBC1D1, TBC1D22A, TBC1D5, TBCA, TBL1XR1, TCEA1, TCF25, TCF4, TERF2IP, TGFBR2, TGOLN2, THRAP3, TIMP1, TLE5, TLK1, TM9SF3, TMBIM6, TMEM123, TMEM131, TMEM131L, TMEM154, TMEM243, TMEM258, TMEM50A, TMOD3, TMPO, TMSB4X, TNFAIP3, TNFAIP8, TNRC6A, TNRC6B, TOMM7, TPD52, TPI1, TPM3, TPM4, TPR, TRA2A, TRA2B, TRAF3, TRAF3IP3, TRAM1, TRIM22, TRIM44, TRIO, TRIP12, TRIR, TRMT112, TSC22D3, TSPAN33, TTC7A, TUT4, TXNIP, TYMP, UBALD2, UBB, UBC, UBE2D2, UBE2D3, UBE2K, UBE2R2, UQCR10, UQCR11, UQCRB, USP15, USP24, USP3, USP34, USP8, USP9X, UTRN, UVRAG, UXT, VAMP2, VAPA, VDAC1, VIM, VOPP1, VPREB3, VPS13B, VPS13C, VPS37B, VPS4B, WAC, WASF2, WASHC4, WDFY4, WDR83OS, WIPF1, WNK1, WSB1, XPO1, XRCC5, XRN1, XRN2, XYLT1, YBX1, YBX3, YPEL3, YPEL5, YTHDC1, YWHAZ, YY1, ZBTB1, ZBTB10, ZBTB20, ZC3H7A, ZC3HAV1, ZCCHC7, ZEB1, ZEB2, ZFAND3, ZFC3H1, ZFP36, ZFP36L1, ZFP36L2, ZHX2, ZMYM2, ZNF148, ZNF292, ZNF33A, ZNF638, ZNF644, ZNF706

Column: 041738-T-s001.xlsx-Table_S6-Table_S6_CD4_T-cells_DEG_Between_Atrial_and_Carotid_Clots
Genes (541): ACTB, ACTG1, ALKBH7, ALOX5AP, AMD1, ANAPC16, ANK3, ANP32B, ANXA1, AP3M2, AREG, ARF6, ARHGEF1, ARID1B, ARID5A, ARL6IP5, ARPC1B, ARPC2, ATP1A1, ATP5F1D, ATP5MC2, ATP5MK, ATP5PD, ATP6V0C, ATP6V1G1, BAX, BBX, BCL2, BIRC2, BIRC3, BPTF, BRD4, BTF3, BTG2, C19orf53, C1orf56, CACYBP, CALR, CAMK4, CAMLG, CAPZA1, CAST, CCDC85B, CCND2, CCNH, CCNI, CCNL1, CCR7, CCT3, CD164, CD37, CD3E, CD3G, CD44, CD47, CD48, CD55, CD6, CD96, CD99, CDC37, CDC42, CDC42SE1, CDC42SE2, CDKN1B, CDV3, CFL1, CHD2, CHORDC1, CIB1, CLEC2D, CLK1, CMTM8, CNN2, CNOT6L, COMMD6, CORO1A, COX4I1, COX7B, COX7C, CREBRF, CREM, CRYBG1, CSDE1, CTSS, CUTA, CXCL8, CYCS, CYTH1, CYTIP, DDIT4, DDT, DDX17, DDX18, DDX21, DDX39B, DDX3X, DDX5, DEK, DGKA, DIP2A, DNAJA2, DNAJB1, DNAJB6, DNAJC21, DRAP1, DYNLL1, EEF1A1, EEF1B2, EEF1D, EEF1G, EEF2, EIF1AX, EIF2S2, EIF2S3, EIF3A, EIF3F, EIF3G, EIF3H, EIF3K, EIF3L, EIF4A1, EIF4B, EIF5, ELF1, ELOB, EMP3, ENO1, EPB41, EPC1, ERP29, ETS1, EVL, EZR, FAM107B, FAM133B, FAM177A1, FAU, FBL, FCMR, FKBP5, FLNA, FLT3LG, FMNL1, FN1, FOS, FOSB, FOSL2, FTH1, FTL, FUS, FXYD5, GABARAP, GADD45B, GAPDH, GIMAP1, GIMAP4, GIMAP5, GIMAP7, GLS, GNAI2, GPBP1, GPCPD1, GPR171, GPSM3, GTF3A, GYPC, H4C3, HADHA, HBA1, HBA2, HBB, HIGD2A, HINT1, HLA-A, HLA-B, HLA-C, HMGB2, HNRNPA2B1, HNRNPA3, HNRNPDL, HNRNPF, HNRNPH1, HNRNPU, HSPA1A, HSPA1B, HSPB1, HSPD1, HSPE1, HSPH1, ICAM3, IDS, IER2, IFITM1, IFITM2, IGBP1, IL2RG, IL32, IL6ST, IL7R, IQGAP1, IRF1, IRF2BP2, ITK, IVNS1ABP, JAK1, JMJD1C, JOSD1, JTB, JUN, JUNB, JUND, KANSL1, KDSR, KLF13, KLF2, KLF3, KLF6, KMT2A, KRR1, LAMTOR4, LBH, LCK, LCP1, LDHB, LEF1, LEPROTL1, LGALS1, LIMD2, LIMS1, LRP10, LRRFIP1, LSM8, LSP1, MAF, MAP1LC3B, MBNL1, MBP, MCL1, MECP2, MOB1A, MPHOSPH8, MT-ATP6, MT-ATP8, MT-CO1, MT-CO2, MT-CO3, MT-CYB, MT-ND1, MT-ND2, MT-ND3, MT-ND4, MT-ND4L, MT-ND5, MT-ND6, MT2A, MTCH1, MTDH, MTERF4, MYCBP2, MYL12A, MYL6, MZT2B, N4BP2L2, NACA, NAMPT, NAP1L1, NCOR1, NDFIP1, NDUFA3, NDUFB9, NFKBIA, NFKBIZ, NKTR, NME2, NOP10, NOP53, NPM1, NR4A2, NSD3, NUCKS1, NUCLEOLIN, NUFIP2, OAZ1, OCIAD1, OCIAD2, ODF2L, OGT, OSBPL8, OST4, OXNAD1, PAK2, PBXIP1, PCSK7, PDCD4, PEBP1, PET100, PFN1, PGK1, PLAAT4, PLAC8, PLIN2, PLP2, PNISR, PNN, PNRC1, POLR1D, POLR2L, POMP, PPA1, PPBP, PPP1CB, PPP1R10, PPP2R5C, PRDX1, PRELID1, PRMT2, PRP4K, PSAP, PSIP1, PSMA1, PSMA7, PTGER4, PTMA, PURA, PYURF, RACK1, RAD21, RAN, RAPGEF6, RBIS, RBM3, RBM39, RBM5, RBM6, RBM8A, RBPJ, RBX1, RESF1, RHOH, RICTOR, RIPOR2, RNASEK, RNASET2, RNF149, RNF19A, RNMT, ROCK1, RPL10, RPL10A, RPL11, RPL12, RPL13, RPL13A, RPL14, RPL15, RPL17, RPL18, RPL18A, RPL19, RPL21, RPL22, RPL23, RPL23A, RPL24, RPL27A, RPL28, RPL30, RPL31, RPL32, RPL34, RPL35A, RPL36A, RPL36AL, RPL37, RPL37A, RPL38, RPL39, RPL4, RPL5, RPL6, RPL7, RPL7A, RPL9, RPLP0, RPLP1, RPLP2, RPS11, RPS12, RPS13, RPS14, RPS15, RPS15A, RPS16, RPS17, RPS19, RPS2, RPS20, RPS23, RPS25, RPS26, RPS27A, RPS27L, RPS28, RPS29, RPS3, RPS3A, RPS4X, RPS4Y1, RPS6, RPS6KA3, RPS7, RPS8, RPSA, RSBN1, RSBN1L, RSF1, RSL1D1, RSRP1, RTF1, RWDD1, S100A11, S100A4, S100A6, S100A8, S100A9, S1PR4, SAMHD1, SAT1, SBDS, SDCBP, SEC62, SELENOK, SELENOW, SELL, SEPTIN6, SEPTIN7, SERBP1, SERINC5, SERPINB1, SET, SF3B1, SH3BGRL, SH3BGRL3, SKIL, SLC25A6, SLC2A3, SLC38A1, SLC38A2, SLFN5, SLTM, SMAP2, SMG1, SNRNP70, SNRPD2, SNX6, SOCS1, SOCS3, SORL1, SP100, SP110, SRGN, SRSF3, SRSF7, SSR2, ST13, STAT3, STAT4, STK17A, STK17B, STK38, SUB1, SUMO1, SVIP, SYAP1, SYNE2, SYNRG, SYTL3, TAGLN2, TAPBP, TCEA1, TCF7, TERF2IP, TES, TGFB1, TGFBR2, TIMP1, TLE4, TLE5, TMEM123, TMEM258, TMF1, TMPO, TMSB4X, TNFRSF1B, TOMM6, TPM4, TPR, TPT1, TRA2A, TRA2B, TRAF3IP3, TRIR, TRMT112, TSHZ2, TSPO, TSPYL2, TTC14, TUBA4A, TXK, TXNIP, UBA52, UBALD2, UBE2D2, UBE2I, UBE2V1, UBXN1, UGP2, URI1, USP15, UXT, VAMP2, VMP1, WASF2, WNK1, WSB1, XRN1, XRN2, YBX1, YPEL3, YPEL5, YTHDC1, YWHAB, YWHAZ, YY1, ZC3H13, ZFP36, ZFP36L2, ZNF207, ZNF292, ZRANB2

Column: 041738-T-s001.xlsx-Table_S7-Table_S7_CD8_T-cells_DEG_Between_Atrial_and_Carotid_Clots
Genes (900): AAK1, ABHD17A, ABRACL, ACAP1, ACAP2, ACTB, ACTG1, ACTN4, ACTR2, ACTR3, ADAR, ADD3, ADGRE5, AHNAK, AKAP13, AKAP9, AKNA, ALOX5AP, AMD1, ANAPC16, ANKRD11, ANKRD12, ANKRD44, ANP32B, ANP32E, ANXA1, ANXA5, AOAH, AP2B1, APBB1IP, APMAP, APOBEC3C, APOBEC3G, APRT, ARAP2, ARF1, ARF6, ARHGAP30, ARHGAP9, ARHGDIA, ARHGDIB, ARHGEF1, ARID5B, ARL4C, ARL6IP1, ARL6IP4, ARL6IP5, ARLN, ARPC1B, ARPC2, ARPC3, ARPC4, ARPC5, ARPC5L, ARRB2, ARRDC3, ASH1L, ATG12, ATP1A1, ATP2B4, ATP5F1D, ATP5IF1, ATP5MC2, ATP5MC3, ATP5ME, ATP5MF, ATP5MG, ATP5MJ, ATP5MK, ATP5PD, ATP5PF, ATP6V0E1, ATP6V1G1, ATRX, AUTS2, B2M, BBLN, BCL9L, BCLAF1, BHLHE40, BIN2, BLOC1S1, BLTP1, BOD1L1, BPTF, BRD2, BRK1, BTF3, BTG1, BTN3A1, BTN3A2, BUB3, C11orf58, C12orf57, C12orf75, C19orf53, C1orf21, C6orf62, C9orf78, CACYBP, CALM1, CALM2, CALR, CAP1, CAPZA1, CAPZB, CASP4, CAST, CBX3, CCDC12, CCDC88C, CCL4, CCL5, CCNH, CCNI, CCNL1, CCSER2, CD164, CD2, CD226, CD247, CD37, CD3D, CD3E, CD3G, CD44, CD47, CD48, CD52, CD53, CD58, CD6, CD63, CD69, CD7, CD74, CD81, CD8A, CD8B, CD96, CD99, CDC37, CDC42, CDC42EP3, CDC42SE2, CEBPB, CELF2, CEMIP2, CFL1, CHCHD2, CHD1, CHD2, CHMP4A, CHORDC1, CHST12, CIB1, CIRBP, CKLF, CLEC2B, CLEC2D, CLIC1, CLIC3, CMPK1, CNBP, CNOT6L, COMMD6, COPB1, COPE, COPS9, CORO1A, COX4I1, COX5B, COX6A1, COX6B1, COX6C, COX7A2, COX7B, COX7C, COX8A, COXFA4, CREBZF, CREM, CRIP1, CSDE1, CSNK1A1, CST7, CTSC, CTSD, CTSS, CTSW, CXCL8, CXCR4, CYBA, CYCS, CYRIB, CYTH1, CYTIP, DAD1, DAZAP2, DBI, DDIT4, DDX21, DDX3X, DDX6, DHRS7, DHX36, DIAPH1, DNAJA1, DNAJB1, DNAJB14, DNAJB6, DNAJC1, DNAJC8, DOCK8, DOK2, DRAP1, DSTN, DUSP1, DYNC1H1, DYNLL1, DYNLRB1, EDF1, EEF1A1, EEF1B2, EEF1D, EEF2, EFHD2, EID1, EIF1, EIF1AX, EIF1B, EIF2S3, EIF3E, EIF3F, EIF3G, EIF3H, EIF3K, EIF3M, EIF4A1, EIF4A2, EIF4B, EIF4G2, EIF5, ELF2, ELOB, EMB, EML4, EMP3, ENO1, ENSA, ENY2, EPC1, ERH, ERP29, ETS1, EVI2A, EVI2B, EVL, EZR, F2R, FAM177A1, FAU, FCGR3A, FGFBP2, FKBP5, FLNA, FMNL1, FN1, FNBP1, FOS, FOSL2, FOXP1, FRG1, FRYL, FTH1, FTL, FUS, FXYD5, FYB1, FYN, G3BP2, GAB3, GABARAPL1, GADD45B, GAPDH, GBP2, GCHFR, GGA2, GIMAP4, GLIPR1, GLS, GLUL, GMFG, GNAI2, GNAS, GNG2, GNG5, GNLY, GNPTAB, GOLGA4, GOLGB1, GPBP1, GPR65, GPX4, GRB2, GRK2, GSTK1, GSTP1, GUK1, GYPC, GZMA, GZMB, GZMH, GZMM, H1-10, H2AZ1, H2AZ2, H3-3A, H3-3B, H4C3, HBA1, HBA2, HBB, HCLS1, HCST, HERPUD1, HIGD2A, HLA-A, HLA-B, HLA-C, HLA-DPA1, HLA-DPB1, HLA-DRB1, HLA-E, HLA-F, HMGB2, HMGN1, HMGN2, HMGN3, HNRNPA1, HNRNPA2B1, HNRNPA3, HNRNPC, HNRNPD, HNRNPDL, HNRNPF, HNRNPH1, HNRNPH3, HNRNPM, HNRNPR, HNRNPUL1, HOPX, HP1BP3, HSP90AA1, HSP90AB1, HSP90B1, HSPA1A, HSPA1B, HSPA5, HSPA8, HSPD1, HSPE1, HSPH1, ID2, IER2, IFI16, IFITM1, IFITM2, IKZF1, IL10RA, IL2RG, INPP5D, IQGAP1, IQGAP2, IRF1, IRF3, ISCU, ISG20, ITGAL, ITGB1, ITGB2, ITK, ITM2A, ITM2B, IVNS1ABP, JMJD1C, JOSD1, JTB, JUN, JUNB, JUND, KANSL1, KAT6A, KIF2A, KLF13, KLF2, KLRD1, KLRG1, KMT2E, KPNB1, KRAS, KRT10, KRTCAP2, LAMTOR4, LAPTM5, LAT, LCK, LCP1, LCP2, LDHA, LDHB, LEPROTL1, LGALS1, LIMD2, LITAF, LPIN2, LRRFIP1, LSM7, LSM8, LSP1, LUC7L3, LYAR, MACF1, MAF, MAP1LC3B, MAPK1, MBNL1, MBP, MCL1, METRNL, MGAT1, MGAT4A, MGST3, MIF, MLLT6, MOB1A, MORF4L1, MSN, MT-ATP6, MT-ATP8, MT-CO2, MT-CYB, MT-ND1, MT-ND2, MT-ND3, MT-ND4L, MT2A, MTCH1, MTPN, MXD4, MXRA7, MYCBP2, MYH9, MYL12A, MYL12B, MYL6, MYO1F, MZT2B, N4BP2L2, NACA, NAMPT, NAP1L4, NCOR1, NCOR2, NDFIP1, NDUFA1, NDUFA11, NDUFA13, NDUFA3, NDUFA5, NDUFB1, NDUFB10, NDUFB11, NDUFB2, NDUFB4, NDUFC2, NDUFS5, NEDD8, NFE2L2, NFKBIA, NHERF1, NIPBL, NKG7, NKTR, NMT1, NOP10, NOP53, NPM1, NR3C1, NSD3, OASL, OAZ1, OCIAD2, ODF2L, ORMDL1, OSBPL8, OST4, OSTF1, PAFAH1B1, PAIP2, PARK7, PAXX, PCBP1, PCBP2, PCM1, PCSK7, PDCD4, PDE3B, PDE4B, PDE7A, PDIA3, PET100, PFDN5, PFN1, PGK1, PHF3, PHIP, PICALM, PIK3IP1, PIP4K2A, PJA2, PLAAT4, PLAC8, PLCG2, PLEK, PLIN2, PLP2, PNISR, PNN, PNRC2, POLR1D, POLR2B, POLR2K, POLR2L, POMP, PPBP, PPDPF, PPIA, PPIB, PPIG, PPP1CB, PPP1R10, PPP1R12A, PPP1R14B, PPP1R18, PPP2R5C, PRDM1, PRDX1, PRDX6, PRF1, PRKAR1A, PRKCH, PRKX, PRMT2, PRP4K, PRPF38B, PRPF40A, PRR13, PRRC2C, PSAP, PSMA1, PSMA2, PSMA7, PSMB1, PSMB8, PSMB9, PTGES3, PTP4A2, PTPN22, PTPN4, PTPN7, PTPRA, PTPRC, PTPRE, PURA, PYHIN1, RAB8B, RABAC1, RAC1, RAC2, RACK1, RALGAPA1, RAN, RAP1A, RAP1B, RASAL3, RASSF5, RBBP4, RBL2, RBM25, RBM3, RBM39, RBM5, RBM6, RBM8A, RBMX, RBPJ, RBX1, REEP5, RESF1, RGCC, RHOA, RICTOR, RNF115, RNF125, RNF149, RNF166, RNF213, RNMT, ROCK1, RORA, RPL10, RPL10A, RPL11, RPL12, RPL13, RPL13A, RPL14, RPL15, RPL17, RPL18, RPL18A, RPL19, RPL21, RPL22, RPL23, RPL23A, RPL24, RPL26, RPL27, RPL27A, RPL29, RPL3, RPL30, RPL31, RPL32, RPL35, RPL35A, RPL36, RPL36A, RPL36AL, RPL37, RPL37A, RPL38, RPL39, RPL4, RPL41, RPL5, RPL6, RPL7, RPL7A, RPL8, RPL9, RPLP0, RPS10, RPS11, RPS13, RPS14, RPS15, RPS16, RPS17, RPS18, RPS19, RPS2, RPS20, RPS21, RPS23, RPS24, RPS25, RPS26, RPS27, RPS27A, RPS27L, RPS28, RPS29, RPS3, RPS3A, RPS4X, RPS4Y1, RPS5, RPS6, RPS7, RPS8, RPS9, RPSA, RSL24D1, RSRP1, RTRAF, RUNX3, S100A10, S100A11, S100A4, S100A6, S100A8, S100A9, S1PR4, SAMD3, SAMD9, SAMSN1, SAP18, SARAF, SAT1, SDCBP, SEC11A, SEC61B, SELENOH, SELENOK, SELENOW, SELPLG, SEM1, SEMA4D, SERF2, SERINC1, SERP1, SERPINB1, SERPINB9, SET, SETD2, SF1, SF3B1, SF3B2, SF3B5, SF3B6, SFPQ, SH3BGRL, SH3BGRL3, SH3GLB1, SH3KBP1, SKIL, SLA, SLC20A1, SLC25A3, SLC25A5, SLC25A6, SLC2A3, SLC38A2, SLC4A7, SLFN12L, SLFN5, SMAD7, SMAP2, SMG1, SNRPB, SNRPB2, SNRPD2, SNRPF, SNRPG, SNU13, SNX3, SNX6, SON, SORL1, SP100, SPCS1, SPCS2, SPCS3, SPN, SPOCK2, SQSTM1, SRGN, SRP14, SRP9, SRRM1, SRRM2, SRSF10, SRSF11, SRSF2, SRSF3, SRSF4, SRSF5, SRSF7, SRSF9, SSBP1, SSR2, SSR4, ST3GAL5, STAT3, STAT4, STK10, STK17B, STK4, SUB1, SUMO1, SUMO2, SUN2, SYAP1, SYF2, SYNE1, SYNE2, SYTL2, SYTL3, TAF1D, TAF7, TAGLN2, TAOK3, TAPBP, TAX1BP1, TBC1D10C, TBC1D2B, TCF25, TECR, TERF2IP, TGFB1, TGFBR2, TGFBR3, TGOLN2, THEMIS, THRAP3, TIMP1, TLE4, TLE5, TLN1, TM9SF3, TMA7, TMBIM4, TMBIM6, TMCO1, TMEM14B, TMEM258, TMEM50A, TMEM59, TMF1, TMOD3, TMSB10, TMSB4X, TMX4, TNFAIP3, TNFRSF1B, TNRC6B, TOB1, TOMM20, TOMM7, TPI1, TPM4, TPT1, TRA2B, TRAF3IP3, TRAM1, TRAPPC10, TRIM38, TRIR, TRMT112, TSC22D3, TTC14, TTC3, TUBA4A, TUT4, TYROBP, U2SURP, UBA52, UBB, UBC, UBE2B, UBE2D2, UBE2D3, UBE2I, UBL3, UBL5, UBXN1, UBXN4, UPF2, UPP1, UQCR10, UQCR11, UQCRB, UQCRH, UQCRQ, USF2, USP15, USP34, UTRN, UXT, VAMP2, VAMP8, VAPA, VDAC1, VIM, VMP1, VPS4B, WAC, WASF2, WDR82, WDR83OS, WSB1, XRCC5, YBX1, YPEL3, YPEL5, YWHAQ, YWHAZ, ZBTB20, ZBTB38, ZEB2, ZFP36, ZFP36L1, ZFP36L2, ZNF292, ZNF638, ZNF683, ZRANB2

Column: 041738-T-s001.xlsx-Table_S8-Table_S8_Dendritic_cells_DEG_Between_Atrial_and_Carotid_Clots
Genes (1169): ABCF1, ABI1, ABI2, ACAA1, ACAP2, ACSL3, ACTG1, ACTN1, ACTR2, ACTR3, ADAM10, ADAM17, ADAM8, ADGRE2, ADGRE5, ADPGK, AHNAK, AHR, AIF1, AKAP13, AKIRIN1, ALCAM, ALDH2, ALDOA, ALKBH7, ALOX5, ALOX5AP, AMD1, ANAPC16, ANKH, ANKRD10, ANKRD11, ANKRD12, ANKRD37, ANKRD44, ANP32A, ANP32B, ANPEP, ANXA1, ANXA2, ANXA5, AP1G1, AP2B1, APLP2, APPL1, APRT, AREG, ARF1, ARF3, ARF4, ARF5, ARF6, ARFGAP3, ARGLU1, ARHGAP5, ARHGDIA, ARHGDIB, ARID1B, ARL4A, ARL4C, ARL6IP1, ARL6IP5, ARL8B, ARLN, ARMCX3, ARPC1B, ARPC2, ARPC3, ARPC4, ARRB2, ARRDC3, ASAH1, ASH1L, ATF3, ATF5, ATG3, ATP13A3, ATP1A1, ATP1B3, ATP2B1, ATP5F1B, ATP5F1C, ATP5MC2, ATP5MC3, ATP5MF, ATP5MG, ATP5MJ, ATP5MK, ATP5PB, ATP5PD, ATP5PF, ATP5PO, ATP6AP1, ATP6AP2, ATP6V0B, ATP6V0D1, ATP6V1D, ATP6V1E1, ATP6V1F, ATP6V1G1, ATXN1, AURKAIP1, B3GNT5, B4GALT1, BACH1, BANF1, BAX, BAZ2B, BCAP31, BCAT1, BCL2, BCL2A1, BCL2L13, BCLAF1, BHLHE40, BID, BIRC2, BIRC3, BMP2K, BNIP3L, BPTF, BRD2, BRD4, BRI3, BRK1, BSG, BTF3, BTG1, BZW1, C1orf162, C6orf62, C9orf78, CAB39, CACYBP, CALCRL, CAMTA1, CANX, CAP1, CAPG, CAPNS1, CAPZA1, CAPZA2, CAPZB, CAST, CBX3, CBX6, CCAR1, CCDC88A, CCL22, CCNH, CCNI, CCNL1, CCR7, CCT8, CD164, CD302, CD52, CD53, CD58, CD63, CD68, CD83, CD86, CD9, CD99, CDC26, CDC37, CDC42SE2, CDC5L, CDK13, CDKN1A, CDV3, CEBPB, CEBPD, CELF2, CEP350, CERK, CFDP1, CFL1, CFLAR, CFP, CHCHD2, CHD1, CHD2, CHD3, CHMP1B, CHMP5, CHP1, CIITA, CISD2, CKLF, CLIC1, CLK1, CLTA, CMTM6, CNPY3, COMMD6, COPA, COPS9, CORO1A, COTL1, COX20, COX5A, COX5B, COX6C, COX7A2L, COX7B, COX7C, COXFA4, COXFA4L3, CPEB4, CPQ, CPVL, CREBRF, CREM, CRIP1, CSF1R, CSNK1A1, CSTA, CTNNA1, CTNNB1, CTNND1, CTSB, CTSC, CTSD, CTSL, CTSS, CXCL16, CXCL8, CXCR4, CXXC5, CYBA, CYLD, CYRIA, CYSTM1, CYTH1, CYTIP, DAD1, DAPP1, DBNL, DCP2, DCUN1D1, DDAH2, DDX17, DDX18, DDX21, DDX27, DDX39B, DDX3X, DECR1, DEGS1, DEK, DENND1B, DENND3, DENND5A, DHRS3, DHRS7, DNAJB1, DNAJB4, DNAJB6, DNAJC8, DNTTIP2, DOCK8, DPYSL2, DRAP1, DSE, DSTN, DUSP1, DUSP4, DYNC1H1, DYNC1I2, DYNC1LI1, DYNLL1, DYNLRB1, DYNLT1, EDEM1, EEF1A1, EEF1B2, EEF1D, EEF1G, EEIG2, EHBP1L1, EID1, EIF1, EIF1AX, EIF1B, EIF2S2, EIF2S3, EIF3A, EIF3E, EIF3F, EIF3H, EIF3J, EIF3K, EIF3L, EIF3M, EIF4A1, EIF4A2, EIF4A3, EIF4B, EIF4E, EIF4G2, EIF5, EIF5A, EIF5B, EIF6, ELF2, ELK3, ELOB, ELOC, EMC10, EMC3, EMP3, ENG, ENSA, ENY2, EP300, EPB41L3, EPC1, EREG, ERH, ERO1A, ERP29, ETS2, ETV6, EVI2A, EVI2B, EWSR1, EZR, FABP5, FAM107B, FAM120A, FAM162A, FAM177A1, FAM32A, FAU, FBP1, FCER1A, FCER1G, FCGR2A, FCGR2B, FCGRT, FCN1, FGFR1OP2, FGL2, FLNA, FMNL1, FN1, FNBP1, FNIP1, FOS, FOSB, FOSL2, FOXP1, FPR1, FPR3, FRYL, FTL, FUS, FYB1, FYTTD1, GABARAP, GABARAPL1, GABARAPL2, GADD45GIP1, GAPDH, GATAD2B, GCC2, GGA2, GHITM, GLIPR1, GLIPR2, GLS, GLUL, GMFG, GNA13, GNA15, GNAI2, GNAQ, GNAS, GNB1, GNB2, GNB4, GNG5, GPAT3, GPCPD1, GPI, GPR137B, GPR157, GPR183, GPRIN3, GPSM3, GRINA, GRN, GSTO1, GTF2A2, GTF2I, GUK1, H2AZ2, H3-3A, HADHA, HBA1, HBB, HCST, HEXB, HGSNAT, HIGD2A, HILPDA, HIPK1, HK2, HLA-DMA, HLA-DMB, HLA-DQA2, HLA-DRB1, HLA-E, HMGA1, HMGB1, HMGB2, HMGN2, HMOX1, HNRNPA1, HNRNPAB, HNRNPC, HNRNPD, HNRNPDL, HNRNPF, HNRNPH1, HNRNPH3, HNRNPK, HNRNPL, HNRNPM, HNRNPR, HNRNPUL1, HOMER2, HOOK3, HP1BP3, HSBP1, HSD17B11, HSPA1A, HSPA1B, HSPA5, HSPA6, HSPA9, HSPB1, HSPH1, IAH1, ID2, IDH3G, IDS, IER2, IER5, IFI16, IFI30, IFITM2, IFITM3, IFNGR1, IFNGR2, IGSF6, IKZF1, IL10RA, IL13RA1, IL1R1, IL1R2, IL1RN, IL2RG, IL6R, IL7R, ILF3, INSIG1, INTS6, IPO7, IQGAP2, IRF7, ISG20, ITGA5, ITGAV, ITGAX, ITGB1, ITM2B, ITPRID2, ITPRIPL2, ITSN2, JAK1, JAML, JARID2, JOSD1, JTB, JUN, JUNB, JUND, KANSL1, KCNK6, KCTD20, KDELR1, KDELR2, KDM2A, KDM6B, KDM7A, KHDRBS1, KLF10, KLF2, KLF6, KMT2C, KPNA4, KRAS, KRTCAP2, KYNU, LAMP3, LAMTOR1, LAMTOR5, LAP3, LAPTM4A, LAPTM5, LAT2, LCOR, LDHA, LDHB, LGALS3, LGMN, LILRB2, LILRB4, LIMS1, LITAF, LLPH, LMBRD1, LMNA, LPXN, LRRC75A, LRRC8C, LSM3, LSM8, LSP1, LST1, LTA4H, LTAP1, LUC7L3, LYST, LYZ, M6PR, MACF1, MAGOH, MAP2K3, MAP3K13, MAP3K2, MAP3K8, MAPK1, MAPRE1, MARCKS, MAT2A, MBNL1, MBOAT7, MBP, MCL1, MCTS1, MCUB, MDH2, MECP2, MED13, MED13L, MED28, MEF2A, MESD, METAP2, METRNL, MGAT1, MGST3, MICOS10, MIDN, MIER1, MIS18BP1, MNDA, MOB1A, MOB1B, MOB3A, MORF4L2, MPC1, MPHOSPH8, MRFAP1, MRPL20, MRPL33, MRPL47, MRPL52, MRPS21, MS4A6A, MSN, MT-ATP8, MT-CO1, MT-CYB, MT-ND1, MT-ND3, MT-ND4L, MT-ND5, MT-ND6, MTCH1, MTDH, MTHFD2, MTHFR, MTIF3, MTPN, MXD1, MXI1, MYADM, MYD88, MYL12B, MYO1F, MYO1G, MYO9B, MZT2B, N4BP2L2, NABP1, NACA, NAMPT, NAP1L1, NARS1, NCKAP1L, NCOA3, NCOA4, NCOR1, NDRG1, NDUFA12, NDUFA13, NDUFA2, NDUFA3, NDUFA6, NDUFB1, NDUFB3, NDUFC2, NDUFS5, NDUFS6, NDUFS7, NDUFS8, NDUFV2, NFE2L2, NFIL3, NFKB1, NFKBIA, NFKBID, NFKBIZ, NIBAN1, NICOL1, NIPBL, NME2, NOP10, NOP53, NPC2, NPEPPS, NPM1, NR3C1, NR4A1, NR4A2, NSA2, NSD3, NSRP1, NUB1, NUCKS1, NUCLEOLIN, NUDC, NUP214, OS9, OSBPL11, OSBPL8, OST4, OSTC, OSTF1, OXSR1, PABPC1, PABPC4, PABPN1, PAFAH1B1, PAIP2, PAK1, PAK2, PARK7, PARP14, PCM1, PCMTD1, PCNP, PDCD4, PDE4A, PDE4B, PDIA6, PDK1, PET100, PFDN1, PFKFB3, PFN1, PGAM1, PHF20, PHF20L1, PHF3, PHKB, PHPT1, PIAS1, PICALM, PIK3CB, PIM3, PIP4K2A, PJA2, PKIB, PLAUR, PLCG2, PLEC, PLEK, PLEKHA2, PLEKHB2, PLEKHO1, PLIN2, PLP2, PLSCR1, PMAIP1, PNISR, PNN, PNPLA8, PNRC1, PNRC2, POLR2L, POMP, PPBP, PPIF, PPIG, PPP1CB, PPP1R14B, PPP2CA, PPP3CA, PPP4C, PPP4R2, PPT1, PPTC7, PRDX1, PRELID1, PRKAG2, PRKAR1A, PRKCB, PRMT2, PRNP, PRPF38B, PRPF40A, PRRC2C, PSAP, PSEN1, PSMA1, PSMA2, PSMA3, PSMA4, PSMA6, PSMA7, PSMB1, PSMB2, PSMB3, PSMB6, PSMC1, PSMC6, PSMD12, PSMD14, PSMD7, PSME1, PSMG2, PTBP3, PTEN, PTGES3, PTMS, PTP4A1, PTP4A2, PTPN12, PTPN2, PTPN6, PTPRC, PTPRE, PTTG1IP, PURB, PYCARD, QKI, RAB10, RAB11A, RAB11FIP1, RAB21, RAB31, RAB5C, RAB7A, RABAC1, RAC2, RACK1, RAMP1, RAN, RAP1A, RAP1B, RAP2B, RAPGEF1, RAPH1, RASSF3, RASSF5, RB1, RBBP4, RBIS, RBM25, RBM3, RBM47, RBM5, RBM6, RBM8A, RBPJ, RBX1, RCC2, REL, RELT, RER1, REV3L, RFTN1, RGS1, RGS18, RGS2, RHEB, RHOA, RHOG, RIN3, RIOK3, RIT1, RNASE6, RNASEK, RNASET2, RNF13, RNF149, RNF213, RNF7, RNH1, RNMT, RO60, ROCK1, ROMO1, RP2, RPL10, RPL10A, RPL11, RPL13, RPL13A, RPL15, RPL17, RPL19, RPL21, RPL22, RPL22L1, RPL23, RPL23A, RPL24, RPL26, RPL27, RPL29, RPL3, RPL30, RPL31, RPL32, RPL35, RPL35A, RPL36A, RPL37A, RPL38, RPL4, RPL5, RPL6, RPL7, RPL7A, RPL8, RPL9, RPLP0, RPLP1, RPS10, RPS11, RPS12, RPS13, RPS14, RPS15, RPS15A, RPS16, RPS17, RPS18, RPS19, RPS2, RPS20, RPS21, RPS23, RPS24, RPS25, RPS26, RPS27, RPS27A, RPS28, RPS29, RPS3, RPS3A, RPS4X, RPS5, RPS6, RPS7, RPS9, RPSA, RRBP1, RREB1, RSL24D1, RSRC2, RSRP1, RTF1, RTN4, RTRAF, RWDD1, RXRA, S100A11, S100A4, S100A8, S100A9, SAMHD1, SAMSN1, SAP18, SAR1B, SARAF, SATB1, SDCBP, SEC11A, SEC14L1, SEC61B, SEC62, SELENOK, SELENOS, SELENOW, SEM1, SENP6, SERBP1, SERINC3, SERPINA1, SERPINB1, SERPINB9, SET, SETX, SF3B1, SFPQ, SFT2D1, SFT2D2, SGK1, SH3BGRL3, SH3BP5, SH3GLB1, SH3KBP1, SHTN1, SINHCAF, SIPA1L1, SIRAL2, SKAP2, SKIL, SKP1, SLC11A1, SLC16A10, SLC25A3, SLC25A37, SLC25A5, SLC25A6, SLC35E1, SLC38A2, SLC5A3, SLC6A6, SLC8A1, SLCO3A1, SMAD7, SMAP1, SMAP2, SMDT1, SMG1, SMIM26, SMNDC1, SMS, SNAP23, SNRPB2, SNRPD2, SNRPE, SNRPF, SNRPG, SNU13, SOCS3, SOD2, SON, SORL1, SP100, SPAG9, SPEN, SPINT2, SPP1, SQSTM1, SRGN, SRP19, SRP72, SRRM2, SRSF10, SRSF11, SRSF2, SRSF3, SRSF5, SRSF6, SRSF7, SRSF9, SSB, SSBP1, SSR1, SSR2, SSR3, SSR4, SSU72, ST13, STARD4, STAT3, STAT6, STIP1, STK4, STMP1, STRAP, STX6, STXBP2, SUB1, SUGT1, SULF2, SUMO2, SUPT4H1, SUPT5H, SWAP70, SYAP1, SYNGR2, TACC1, TAF10, TAF1D, TAF7, TAMALIN, TAOK1, TAOK3, TAX1BP1, TCEA1, TCEAL4, TCIRG1, TENT5C, TERF2IP, TET2, TGFB1, TGFBI, TGOLN2, TIMP1, TIMP2, TKT, TLE3, TLN1, TM9SF3, TMA7, TMBIM6, TMCO1, TMEM123, TMEM14C, TMEM165, TMEM50A, TMF1, TMOD3, TMSB10, TNFAIP8, TNFRSF1A, TNFSF13B, TNRC6B, TOMM20, TOMM7, TOP1, TOR1AIP2, TPM4, TPP1, TRA2B, TRAM1, TRAPPC1, TRIM38, TRIR, TRMT112, TRPS1, TSC22D2, TSC22D3, TSPO, TTC3, TUBA1A, TUBA1B, TUBA1C, TUBB, TUT4, TWF2, TXN, TXNIP, TYMP, TYROBP, U2SURP, UBB, UBE2A, UBE2F, UBE2I, UBE2L3, UBE2N, UBE2V1, UBE2W, UBXN4, UCP2, UFC1, UFM1, UGP2, UPF2, UPP1, UQCRB, UQCRC1, UQCRFS1, UQCRH, UQCRQ, USP14, USP15, USP16, USP8, UXT, VASH1, VASP, VCAN, VDAC2, VDR, VEGFA, VMA21, VMO1, VPS13C, VPS26A, VPS35, WAC, WARS1, WAS, WASHC4, WBP11, WDFY2, WDR33, WDR82, WDR83OS, WIPF1, WNK1, XPO1, XRCC6, XRN2, YBX1, YBX3, YME1L1, YPEL3, YPEL5, YTHDF3, YWHAB, YWHAQ, ZC3H15, ZC3H7A, ZC3HAV1, ZCCHC10, ZEB2, ZFAND2A, ZFAND3, ZFAND5, ZFAND6, ZFP36, ZFP36L1, ZFP91, ZMAT2, ZMYM2, ZNF106, ZNF207, ZNF292, ZNF326, ZNF385A, ZNF706, ZNF791, ZNHIT1, ZSWIM6
